Paper: PMC5919745
Source: Rummagene, which extracts columns of genes from supplementary tables. Genes are given as human symbols even where the study used another organism, and not in the table's order.

Column: 377.nxml--Candidate_Gene
Caption: These candidate regions covered a genomic length of 790 kb and contained nine genes (**Table 1**)  Overlapping genes identified using ZHp and ZFstFNBP1LBCAR3LCORLTSLC35F2RAB39ACUL5IRAK1MECP2
Genes (9): FNBP1L, TBXT, IRAK1, CUL5, MECP2, LCORL, SLC35F2, BCAR3, RAB39A
